Paper: PMC9339198
Gene lists read by software from the paper's tables and supplementary files (Rummagene). Names were converted to human gene symbols, whatever the organism studied; row order is not kept.

Column: 12885_2022_9931_MOESM3_ESM.xlsx-Supplementary_Table_S3-Unnamed_1
Caption: each target pairs. In this case, we identified a total of 289 DE-miRNAs and 67**3**  Additional file 3
Genes (36): AQP8, CA1, CA2, CA4, CA7, CD177, CDH3, CEACAM7, CEMIP, CHGA, CHP2, CLCA1, CLCA4, CLDN1, CLDN2, CLDN8, CST1, CXCL1, CXCL3, DPEP1, ETV4, FOXQ1, GCG, GUCA2B, INHBA, KRT23, MMP1, MMP3, MMP7, MS4A12, MT1M, PYY, SLC26A3, SLC4A4, SST, ZG16

Column: 12885_2022_9931_MOESM3_ESM.xlsx-Supplementary_Table_S5-Unnamed_1
Caption: each target pairs. In this case, we identified a total of 289 DE-miRNAs and 67**3**  Additional file 3
Genes (19): AQP8, CA1, CA2, CA4, CA7, CD177, CHGA, CLCA4, CLDN8, GCG, GUCA2A, GUCA2B, MS4A12, MT1M, PYY, SLC26A3, SLC4A4, SST, ZG16

Column: 12885_2022_9931_MOESM3_ESM.xlsx-Supplementary_Table_S6-Unnamed_1; 12885_2022_9931_MOESM2_ESM.xlsx-Supplementary_Table_S1-Unnamed_1
Caption: each target pairs. In this case, we identified a total of 289 DE-miRNAs and 67**3**  Additional file 3
Genes (37): AQP8, CA1, CA2, CA4, CA7, CD177, CDH3, CEACAM7, CEMIP, CHGA, CHP2, CLCA1, CLCA4, CLDN1, CLDN2, CLDN8, CST1, CXCL1, CXCL3, DPEP1, ETV4, FOXQ1, GCG, GUCA2A, GUCA2B, INHBA, KRT23, MMP1, MMP3, MMP7, MS4A12, MT1M, PYY, SLC26A3, SLC4A4, SST, ZG16

Column: 12885_2022_9931_MOESM2_ESM.xlsx-Supplementary_Table_S2-Unnamed_1
Caption: I (1180 DEGs), stage II (746 DEGs), stage III (897 DEGs), and stage IV (5**2**)  Additional file 2
Genes (1173): ABCA6, ABCA8, ABCB4, ABCB5, ABCC9, ABCG2, ABI3BP, ACACB, ACAN, ACAT1, ACP3, ACSL4, ACSL6, ACSM2B, ACTG2, ACTL6B, ACTN1, ACTN2, ADAM11, ADAMDEC1, ADAMTS6, ADAMTSL3, ADCY2, ADCYAP1R1, ADD1, ADD2, ADGRA2, ADGRF5, ADH1B, ADH1C, ADHFE1, ADIPOQ, ADIPOR2, ADTRP, AFF3, AGPAT4, AHCY, AHCYL2, AHNAK, AJUBA, AKAP19, AKR1B1, AKR1B10, ALAS1, ALDH3A2, ALDH4A1, ALPI, AMPD1, AMPH, ANGPT2, ANGPTL1, ANGPTL7, ANK2, ANKRD13B, ANLN, ANO5, ANPEP, AOC3, APBA2, APLN, APLP2, APOB, AQP8, ARHGAP10, ARHGAP28, ARHGAP31, ARHGAP6, ARID3A, ARL14, ARRDC4, ARSF, ASB1, ASB2, ASCL2, ASNS, ASPA, ASPM, ATAD2, ATP11A, ATP13A4, ATP1A2, ATP1B3, ATP2A3, ATP2B3, ATP2B4, AUNIP, AURKA, AURKB, AXIN2, AZGP1, B3GALT1, B3GNT7, B4GALT1, BAK1, BARX2, BCAS1, BCAT1, BCHE, BCKDHB, BEST2, BEST4, BEX1, BEX4, BGN, BIRC5, BLK, BMAL2, BMP2, BMP3, BOP1, BRCA2, BRINP3, BTBD16, BTNL3, BTNL8, BUB1, BUB1B, C11orf86, C16orf89, C1orf115, C2, C2CD4A, C3orf18, C6, C6orf15, C7, CA1, CA11, CA12, CA2, CA4, CA7, CA9, CACNA1G, CACNB2, CACNG4, CACNG5, CAD, CADM3, CALB2, CALCR, CALCRL, CAMK1G, CAMK2A, CAMK2B, CAMKK1, CAPN6, CARD14, CBLN4, CBX2, CBX7, CBX8, CBY2, CC2D2A, CCBE1, CCDC68, CCDC69, CCDC85A, CCDC85B, CCL13, CCL19, CCL21, CCL23, CCL8, CCN5, CCNB1, CCND1, CCNF, CCNO, CD177, CD22, CD36, CD59, CD79A, CD82, CD99, CDC20, CDC25A, CDC25B, CDC45, CDC6, CDCA3, CDCA4, CDCA5, CDCA7, CDH10, CDH19, CDH3, CDHR5, CDIP1, CDK1, CDK4, CDKN2B, CDON, CDT1, CEACAM1, CEACAM6, CEACAM7, CEL, CELSR1, CELSR3, CEMIP, CENPA, CENPE, CENPF, CENPI, CENPN, CEP55, CEP68, CEP72, CES2, CFAP263, CFB, CFD, CFH, CFLAR, CGREF1, CHAF1B, CHAT, CHFR, CHGA, CHGB, CHI3L1, CHODL, CHP2, CHRDL1, CHRDL2, CHRNA3, CHST5, CILP, CKAP2, CKMT2, CKS2, CLCA1, CLCA4, CLDN1, CLDN2, CLDN23, CLDN8, CLEC3B, CLEC4G, CLIC5, CLTCL1, CLU, CNGB1, CNN1, CNR1, CNTFR, CNTLN, CNTN1, CNTN2, CNTN3, COL10A1, COL11A1, COL12A1, COL16A1, COL19A1, COL1A1, COL7A1, COL9A2, COLEC12, COPZ2, COX10, COXFA4L3, CPEB1, CPM, CPNE7, CPNE8, CRIPTO, CRMP1, CRYAB, CRYBA2, CSE1L, CSF3, CST1, CST2, CST4, CTHRC1, CTNND2, CTSG, CWH43, CXCL1, CXCL10, CXCL11, CXCL12, CXCL2, CXCL3, CXCL5, CXCL8, CXCR5, CYBRD1, CYP26B1, CYP3A4, CYP46A1, CYTH3, DAO, DCBLD2, DCLK1, DCN, DCX, DDX1, DDX11, DDX43, DEFA5, DEFA6, DELE1, DES, DGAT2, DHRS11, DHRS7C, DHRS9, DIAPH3, DIRAS1, DKC1, DKK3, DKK4, DLG3, DMD, DMRT3, DMRTA1, DNAAF9, DNAH5, DNAH9, DNASE1L3, DNMT3B, DPEP1, DPT, DSCAML1, DSCC1, DSG3, DTL, DUSP12, DUSP14, DUSP26, DUSP4, E2F1, E2F5, E2F7, EBF4, ECT2, EDN1, EDN3, EFR3B, EGFL6, EHD3, EIF4EBP1, ELMO2, ELN, EML1, ENC1, ENPP6, ENTPD2, ENTPD5, ENTPD8, ENTREP1, EPB41L3, EPDR1, EPHA3, EPHA6, EPHB3, EPHX4, EPN2, EPN3, EPYC, ERCC6L, EREG, ERO1B, ESM1, ETV4, EVA1A, EVC, EXO1, EXOSC7, EXTL3, EYA2, F13A1, FABP1, FABP2, FABP6, FAM107A, FAM120A, FAM135B, FAM151A, FAM168A, FAM3B, FANCB, FAP, FASN, FBLN1, FCER1A, FCGBP, FCN1, FCRL2, FCRL4, FCRLA, FERMT1, FERMT2, FEV, FGF10, FGF4, FGF9, FGFR2, FGFR3, FGL2, FHL1, FJX1, FKBP1A, FKBP4, FKBP7, FLT4, FMO3, FMO5, FOLH1, FOLR2, FOSL1, FOSL2, FOXA2, FOXC1, FOXJ2, FOXM1, FOXQ1, FRMPD1, FRY, FSCN1, FSTL3, FSTL4, FUCA2, FUT1, FUZ, FXYD1, FYN, GAB2, GABRA1, GALC, GALNT6, GAP43, GBA3, GCG, GCKR, GCNT2, GCNT3, GDF15, GDPD2, GDPD3, GDPD5, GFRA2, GHR, GINS1, GINS4, GLI2, GLP2R, GLRX2, GLS2, GNAO1, GNB5, GNG7, GPAT3, GPC1, GPM6A, GPM6B, GPR143, GPR15, GPR19, GPRC5A, GPT2, GPX3, GREM2, GRHL3, GRIN2A, GRIN2B, GRIN2D, GSDMB, GSN, GSTO2, GTF2IRD1, GTF3A, GTSE1, GUCA1A, GUCA2A, GUCA2B, GUCY1B1, GZMB, H6PD, HAND2, HDAC7, HDAC9, HEBP2, HECW1, HELLS, HEPACAM2, HGF, HHLA2, HIGD1A, HILPDA, HJURP, HMGA1, HMGCS2, HOMER1, HOMER3, HOXB8, HOXC8, HOXD1, HPGD, HPGDS, HRCT1, HRK, HSD11B2, HSD17B2, HSD17B6, HSD3B2, HSPB6, HSPB8, HSPH1, HTR1D, IARS2, IBSP, IDI1, IDS, IER5L, IFITM1, IFITM2, IFITM3, IGF1, IGFBP6, IGSF9B, IL11, IL17RB, IL1R2, IL20RA, IL4R, IL6R, IMPDH1, IMPG2, INHBA, INPP4A, INPP5A, INSL5, INSRR, IP6K2, IRAG1, IRX5, ITGA2, ITGA8, ITGB5, ITLN1, ITM2A, ITM2C, JAG2, JAM2, JCHAIN, KAT2A, KAT2B, KCNAB2, KCNG1, KCNH2, KCNK2, KCNMA1, KCNMB1, KCNQ2, KIAA1549, KIF11, KIF14, KIF1A, KIF20A, KIF23, KIF26A, KIF26B, KIF2C, KIF3C, KIF4A, KLF4, KLHL13, KLK10, KLK6, KLK7, KLK8, KRT16, KRT17, KRT20, KRT222, KRT23, KRT24, KRT6A, KRT6B, KRT80, KRTAP13-2, LAMC2, LAMC3, LARGE2, LARS2, LCN2, LDHD, LEF1, LEMD1, LETMD1, LGALS2, LGALS4, LGI1, LGR5, LIF, LIFR, LILRB5, LIMCH1, LIMS2, LIPC, LLGL2, LMCD1, LMO3, LMOD1, LONRF2, LPAR1, LRP8, LRRC19, LRRC36, LRRC8E, LRRN2, LTBP1, LTK, LUZP2, LY6E, LY6G6D, LY6G6F, LYPD8, LYVE1, LZTS1, MAB21L2, MACC1, MAD2L1, MAL, MALL, MAMDC2, MAOA, MAOB, MAP2, MAP3K20, MAP4K4, MAPK9, MAPKAPK5, MARCO, MATK, MCAM, MCCC1, MCM10, MCM2, MCM4, MDH1, MECOM, MEF2C, MELK, MEOX1, MEP1A, MET, METTL24, METTL2A, MEX3A, MFAP2, MFAP4, MFAP5, MGST2, MID2, MKI67, MLXIPL, MMP1, MMP10, MMP11, MMP12, MMP2, MMP28, MMP3, MMP7, MMRN1, MOCOS, MOK, MOV10L1, MOXD1, MPC1, MPO, MPP4, MPPED2, MRC2, MRGBP, MS4A1, MS4A12, MSANTD3, MSMO1, MSX1, MSX2, MT1E, MT1F, MT1G, MT1H, MT1M, MT1X, MT2A, MTA3, MTHFD1L, MTIF2, MUC2, MUC4, MUSK, MYADML2, MYBL2, MYBPC2, MYC, MYH11, MYLK, MYO16, MYOC, MYOM1, MYOT, NAALAD2, NANOS3, NAP1L2, NAV3, NBEA, NDST1, NDUFS1, NEBL, NEFL, NEK2, NEUROD1, NEXMIF, NFE2L1, NFE2L3, NGFR, NID2, NKAIN1, NKD1, NKD2, NLGN4X, NME1, NOA1, NOL4, NOP16, NOP56, NOS1, NOS2, NOTCH3, NOTUM, NPFFR2, NPTX1, NPY, NPY1R, NPY2R, NR1H4, NR3C1, NR3C2, NR5A2, NRIP2, NRXN3, NSF, NSFL1C, NSUN2, NT5DC2, NTN1, NTN4, NTRK2, NUAK1, NUFIP1, NXPE1, NXPE4, OGN, OPN3, ORC6, OSBPL6, OSBPL7, OTC, OTOP2, OTX1, OXTR, P2RY14, P4HA2, PADI2, PAK3, PANX2, PAPSS2, PAX6, PCDHB4, PCDHGA2, PCK1, PCOLCE2, PCSK2, PCSK5, PCSK9, PDCD2, PDCD2L, PDCD4, PDE2A, PDE6A, PDE7B, PDE9A, PDK4, PDPN, PDZD4, PDZRN4, PEBP1, PER3, PFN2, PGC, PGM5, PGR, PHACTR3, PHF21B, PHF7, PHLDA1, PHLDB1, PI16, PIGV, PIRT, PITX2, PKIB, PKMYT1, PLA2G10, PLA2G3, PLAC8, PLAU, PLCE1, PLCL2, PLEKHO1, PLEKHS1, PLK1, PLK4, PLN, PLOD1, PLP1, PLPP1, PLXNA1, PMAIP1, POLR1H, POP1, POU2AF1, PPARGC1A, PPAT, PPBP, PPEF1, PPM1H, PPP1R12B, PPP1R3F, PPP2R3A, PRDM6, PRELID3A, PRELP, PREX2, PRIMA1, PRKAA2, PRKACB, PRKCB, PRKCZ, PROX1, PRPH, PRR7, PRSS22, PRSS33, PSAT1, PSD, PTCHD1, PTGDR, PTGER3, PTN, PTP4A3, PTPRH, PTPRN, PTPRU, PUS1, PUS7, PYGM, PYY, RAB36, RAD52, RAD54B, RAD54L, RAI14, RAPGEF3, RARB, RASGRF1, RBMS2, RBPMS2, RCN1, RECQL, RECQL4, REEP1, REG1A, REG1B, REG3A, REM1, RERGL, RETSAT, RFC3, RGS13, RHOBTB1, RHOBTB2, RHPN1, RIMBP2, RIPOR1, RIPOR3, RNASEH2A, RNASET2, RNF112, RNF183, RNF43, RNFT2, ROS1, RPH3A, RPS6KA2, RRAGD, RRM2, RRP12, RRP9, RSPO2, RUNDC3B, RUNX1T1, RUVBL1, S100A11, S100A2, S100B, S100P, SAA1, SAA2, SALL4, SAMD4A, SAPCD2, SCARA5, SCD, SCG2, SCGB2A1, SCGN, SCIN, SCML1, SCN2B, SCN4A, SCN7A, SCN9A, SCNN1B, SCT, SDHA, SDK2, SECTM1, SELE, SEMA3A, SEMA3D, SEMA3E, SEMA3G, SEMA6A, SEMA6D, SERPINA4, SERPINB1, SERPINB5, SERTAD4, SETBP1, SEZ6, SFRP1, SFTA2, SGK1, SH3TC2, SHCBP1, SHMT2, SI, SIM2, SLC11A1, SLC12A1, SLC12A2, SLC17A4, SLC17A8, SLC17A9, SLC1A3, SLC22A11, SLC22A16, SLC22A3, SLC26A2, SLC26A3, SLC27A6, SLC2A3, SLC30A10, SLC35D3, SLC39A10, SLC4A11, SLC4A4, SLC51B, SLC5A6, SLC60A1, SLC6A15, SLC6A16, SLC6A19, SLC6A6, SLC7A11, SLC7A14, SLC7A5, SLC9A2, SLCO1B3, SLCO4A1, SLCO4C1, SMARCD3, SMG6, SMKR1, SMOX, SMPDL3A, SNAI2, SNAP91, SNCAIP, SNCB, SNTB1, SNX29, SOAT1, SORCS1, SORD, SOX14, SOX4, SOX8, SOX9, SP5, SPARCL1, SPC25, SPEG, SPIB, SPINK2, SPON1, SPP1, SPTB, SRI, SRPX, SRPX2, SS18L2, SSBP2, SSH1, SST, ST3GAL1, ST3GAL6, ST6GALNAC1, STAG3, STC2, STMN2, STMN4, STON1-GTF2A1L, STRA6, STRADB, STX1A, STYK1, SULT1A2, SULT1B1, SULT2B1, SV2B, SYN1, SYNM, SYNPO2, TAC1, TACR2, TACSTD2, TAGLN, TBC1D1, TBC1D22B, TBXA2R, TCEAL2, TCF21, TCL1A, TCN1, TDP2, TEAD2, TEAD4, TESC, TEX11, TFAP2C, TFB1M, TFPI, TG, TGFBI, TGFBR3, TGIF2, TGM2, THBS2, THOC3, TIE1, TIMCC, TIMP1, TIMP2, TLX1, TMEM100, TMEM132A, TMEM158, TMEM171, TMEM220, TMEM38A, TMEM97, TMIGD1, TMPRSS11E, TMPRSS13, TMPRSS3, TMT1A, TNC, TNFRSF12A, TNFRSF17, TNS1, TNS4, TNXB, TOMM34, TOP1MT, TOP2A, TOX, TP53INP2, TPH1, TPX2, TRAF3IP2, TRAM2, TRIB3, TRIM29, TRIP13, TRMT11, TRO, TROAP, TRPM3, TRPM5, TRPM6, TSPAN1, TSPAN7, TSPAN9, TTC19, TTC22, TTC38, TTC39A, TUBAL3, TUBE1, TUBG2, TULP3, TXNIP, UBD, UBE2C, UBE2S, UGDH, UGP2, UGT1A8, UGT2A3, UGT2B15, UGT2B17, UHRF1, ULBP2, ULK2, UNC5CL, UNC93A, USP2, UTP18, VASH1, VCAN, VIP, VMP1, VSIG2, VSNL1, WDR4, WDR47, WNT16, WNT2, WSCD1, WSCD2, WWC3, XK, XKR4, XKRX, XPOT, YBX2, ZBTB16, ZDHHC6, ZFAT, ZG16, ZIC2, ZIC5, ZNF121, ZNF200, ZNF207, ZNF239, ZNF264, ZNF532, ZNF671, ZNF695, ZNF76, ZNRF3

Column: 12885_2022_9931_MOESM2_ESM.xlsx-Supplementary_Table_S2-Unnamed_3
Caption: I (1180 DEGs), stage II (746 DEGs), stage III (897 DEGs), and stage IV (5**2**)  Additional file 2
Genes (746): ABCA6, ABCA8, ABCB11, ABCC2, ABCG2, ABI3BP, ACACB, ACAP1, ACER3, ACSL6, ACTG2, ADAM28, ADAMDEC1, ADAMTSL3, ADCY5, ADGRL3, ADH1A, ADH1B, ADH1C, ADHFE1, ADRB1, ADRB2, ADTRP, AFF3, AFP, AGK, AGR3, AHCYL2, AHRR, AJUBA, AKAP19, AKR1B10, ALDH18A1, ALOX5, ALPI, AMPD1, ANGPTL1, ANGPTL7, ANK1, ANK2, ANK3, ANKRD44, ANLN, ANO2, ANO5, ANPEP, AOC1, AQP6, AQP8, AQP9, ARG2, ARHGAP15, ARHGAP20, ARHGEF5, ARL14, ASAP3, ASB2, ASB4, ASCL2, ASPA, ASPG, ASTE1, ATP11A, ATP13A4, ATP1A2, ATP2A3, ATP2C2, AXIN2, AZGP1, B4GALNT2, BARX2, BCAS1, BCHE, BCL2, BEST2, BEST4, BIRC3, BLK, BMAL2, BMP2, BMP3, BMP5, BRINP3, BTK, BTNL3, BTNL8, C11orf86, C16orf89, C1orf115, C2CD4B, C7, CA1, CA12, CA2, CA4, CA7, CA9, CACNG3, CADM3, CADPS2, CASD1, CASP10, CASR, CASS4, CBLN2, CBX7, CCDC68, CCDC69, CCL14, CCL19, CCL23, CCL28, CCND1, CD163L1, CD177, CD22, CD27, CD36, CD4, CD44, CD5L, CD6, CD79B, CD84, CDCA7, CDH1, CDH11, CDH17, CDH19, CDH3, CDHR2, CDHR5, CDK1, CDKL1, CDKN2B, CEACAM1, CEACAM21, CEACAM7, CEMIP, CEP55, CES2, CFAP61, CFD, CGREF1, CHGA, CHI3L1, CHI3L2, CHP2, CHRDL1, CILP, CITED2, CKMT2, CLCA1, CLCA4, CLDN1, CLDN18, CLDN2, CLDN23, CLDN8, CLEC10A, CLEC2D, CLEC3B, CLIC5, CNN1, CNR1, CNTFR, CNTN2, CNTN3, COL10A1, COL11A1, COL12A1, COL1A1, COL1A2, COL23A1, COL5A1, COL5A2, COMP, COXFA4L3, CP, CPM, CPNE5, CPNE8, CPS1, CRIPTO, CSNK2A2, CST1, CST7, CTHRC1, CTNNA1, CTNND2, CTNS, CTSG, CTTNBP2, CUL1, CWH43, CX3CL1, CXCL1, CXCL10, CXCL11, CXCL12, CXCL2, CXCL3, CXCL8, CYLD, CYP2W1, DACH1, DAO, DAPP1, DBNDD1, DCLK1, DEFA6, DENND2A, DES, DGAT2, DGKA, DHRS11, DHRS9, DLX3, DMRTA1, DNASE1L3, DNMT3B, DPEP1, DPM1, DPT, DSG3, DUSP14, DUSP4, DVL2, ECRG4, EDN3, EGFL6, EIF2AK1, ENC1, ENDOD1, ENPP6, ENTPD5, ENTREP1, EPB41L1, EPB41L3, EPHB3, EPHX4, ERBB3, EREG, ESM1, ETFDH, ETHE1, ETV4, ETV7, F11, F13A1, F7, FABP1, FABP2, FABP6, FAM107A, FAM107B, FAM135B, FAM151A, FAM184B, FAM3B, FAP, FAS, FCGBP, FCRL4, FCRLA, FDCSP, FECH, FERMT1, FGFR2, FGL2, FHL1, FJX1, FMO1, FMO5, FOXF2, FOXP2, FOXP3, FOXQ1, FUCA1, FXYD1, FYB1, GALNT12, GBA3, GCG, GCNT2, GCNT3, GDF15, GDPD2, GDPD3, GDPD5, GFRA2, GGCT, GHR, GINS1, GIPR, GLTP, GNAS, GNG7, GPAT3, GPD1L, GPM6B, GPR137B, GPR143, GPR15, GPT, GPX3, GRAMD1B, GREM2, GRP, GSN, GTF2IRD1, GUCA2A, GUCA2B, GYG2, GZMB, HAL, HAPLN1, HDAC9, HEPACAM2, HERPUD1, HFE, HHATL, HHLA2, HIGD1A, HILPDA, HMGCS2, HPGD, HPGDS, HRCT1, HRK, HSD11B2, HSD17B2, HSD3B2, HTR4, ICAM3, IFI35, IFITM2, IGF2BP2, IL12RB2, IL16, IL1R2, IL6R, INHBA, INSL5, IPCEF1, IRF4, ITGA2, ITGA2B, ITGAE, ITGAL, ITIH1, ITIH4, ITLN1, ITM2A, ITM2C, IYD, JADE1, JADE2, JCHAIN, KAT2B, KCNMA1, KCNMB1, KCNN2, KCNQ1, KIAA0513, KLB, KLF4, KLF6, KLK10, KLK8, KLRB1, KRT20, KRT222, KRT23, KRT24, KRT6B, KRT80, KRTAP13-2, LAMA3, LAMP3, LAT2, LCN2, LCP2, LDHD, LEMD1, LGALS2, LGALS4, LGI1, LGR5, LIFR, LIG3, LILRB5, LIPC, LMAN1, LMOD1, LNX1, LONRF2, LPAR1, LRP8, LRRC19, LRRC23, LSG1, LTF, LTK, LXN, LYPD8, LYVE1, M6PR, MACC1, MAL, MALL, MAMDC2, MAOA, MAP3K20, MCF2L2, MCUB, MCUR1, MEP1A, MET, MEX3A, MFAP2, MFAP5, MKNK1, MLXIPL, MMP1, MMP11, MMP12, MMP25, MMP28, MMP3, MMP7, MMRN1, MS4A12, MSH4, MT1F, MT1G, MT1H, MT1M, MT1X, MT3, MTMR11, MUC2, MUC4, MXD1, MYC, MYH11, MYH7B, MYLK, MYO1A, MYOC, MYOM1, MYOT, NAAA, NAALADL1, NAP1L2, NCK2, NDN, NEBL, NEUROD1, NFE2L3, NFKB2, NGEF, NKD1, NKD2, NKX2-3, NME1-NME2, NMU, NOP58, NOX1, NOX4, NPY, NPY1R, NR1H4, NR3C1, NR3C2, NR5A2, NXPE4, OGN, OTOP2, OTOP3, OVGP1, P2RY1, P2RY10, P2RY14, PACSIN3, PADI2, PAG1, PARP12, PBLD, PCK1, PCOLCE2, PCSK2, PCSK5, PDCD4, PDE2A, PDE6A, PDE7B, PDE9A, PDK4, PDPN, PDZRN4, PGCKA1, PGM5, PHLDA1, PHLPP2, PI16, PIGR, PIK3C3, PKIB, PLA2G10, PLAC8, PLAU, PLCD1, PLCE1, PLCL2, PLEKHB1, PLEKHG6, PLN, PLP1, PLPP1, PMEPA1, POLR3E, POU2AF1, PPARGC1A, PPM1H, PPP1R12B, PPP2R5B, PRDM1, PRIMA1, PRKACB, PRKAR2B, PRKCB, PRKCH, PRKCQ, PRPH, PRSS21, PRSS33, PRSS8, PTGDR, PTGDR2, PTGS1, PTGS2, PTN, PTP4A3, PTPN3, PTPRC, PTPRH, PUM3, PUS7, PVR, PYY, RAB27A, RAB27B, RAB7A, RASGRP2, RCAN2, RDH8, REG1A, REG1B, REG3A, RELT, RERGL, RETSAT, RNF112, RNF152, RNF43, RPL31, RPS20, RPS6KA6, RRM2, RRP12, RRP15, RSPO2, RTF2, RUNDC3B, RUNX3, S100A11, SAA1, SALL4, SCARA5, SCARF1, SCD, SCGB2A1, SCGN, SCIN, SCN2B, SCN4B, SCN7A, SCN9A, SCNN1B, SDCBP2, SELENOP, SEMA3E, SEMA6A, SEMA6D, SERPINB3, SERPINB5, SERPINE1, SESN1, SETBP1, SFRP1, SFRP4, SGK1, SH3YL1, SI, SIRPG, SLAMF7, SLC12A3, SLC13A2, SLC13A3, SLC16A9, SLC17A4, SLC17A8, SLC22A3, SLC25A13, SLC25A34, SLC26A2, SLC26A3, SLC28A2, SLC30A10, SLC35H1, SLC4A1, SLC4A4, SLC51B, SLC6A19, SLC6A6, SLC7A5, SLC9A9, SLCO1B3, SLCO4A1, SMAP2, SMPDL3A, SNX10, SNX24, SOX4, SOX9, SP100, SP140, SP5, SPAG6, SPI1, SPIB, SPINK2, SPINK5, SPP1, SRPX2, SSBP2, SST, SSTR2, ST6GALNAC2, ST6GALNAC6, STAP1, STC2, STK10, STK17B, STMN2, STYK1, SULF1, SULT1A2, SYNM, SYNPO2, TACSTD2, TARBP1, TCEAL2, TCF21, TCF7, TEAD4, TESC, TESK2, TEX11, TG, TGFBI, THBS2, TMCC3, TMEM100, TMEM132A, TMEM158, TMEM171, TMEM220, TMEM35A, TMEM37, TMEM97, TMIGD1, TMT1A, TNFRSF13B, TNFRSF17, TNFRSF1B, TNFRSF9, TNIP3, TNPO3, TNS4, TNXB, TOMM34, TOP2A, TP53INP2, TP63, TP73, TPH1, TPSAB1, TPX2, TRAF1, TRAF5, TRANK1, TRAPPC6A, TRIB2, TRIB3, TRIM29, TRPM6, TSPAN1, TSPAN32, TSPAN7, TTC27, TTC7A, TUBAL3, TUBB3, TYMP, UBD, UBE2C, UBE2D4, UGDH, UGP2, UGT1A8, UGT2A3, UGT2B17, UNC5C, USH1C, USP2, USP40, VILL, VIP, VSIG2, VSNL1, VSTM2A, WAS, WSCD1, XKR4, ZBTB16, ZBTB32, ZFP64, ZG16, ZIC2, ZNF195, ZNF263, ZNRF3, ZXDC, ZZEF1

Column: 12885_2022_9931_MOESM2_ESM.xlsx-Supplementary_Table_S2-Unnamed_5
Caption: I (1180 DEGs), stage II (746 DEGs), stage III (897 DEGs), and stage IV (5**2**)  Additional file 2
Genes (872): ABCA6, ABCA8, ABCB4, ABCB5, ABCC9, ABCG2, ABHD3, ABI3BP, ACACB, ACAT1, ACP3, ACSL4, ACSL6, ACSM2B, ACTL6B, ACTN1, ACTN2, ADAM11, ADAMDEC1, ADAMTS6, ADCY2, ADCYAP1R1, ADD1, ADD2, ADGRA2, ADGRF5, ADH1A, ADH1B, ADH1C, ADHFE1, ADIPOR2, ADTRP, AGPAT4, AHCY, AHCYL2, AJUBA, AKAP19, AKR1B1, AKR1B10, ALAS1, ALDH3A2, ALKAL2, AMPD1, AMPH, ANLN, ANO5, ANPEP, APBA2, APLP2, APOB, APOBR, AQP8, ARHGAP10, ARHGAP28, ARHGAP31, ARHGAP6, ARL14, ARSF, ASB1, ASCL2, ASNS, ASPA, ASPHD1, ASPM, ATP1A2, ATP1B3, ATP2A3, ATP2B3, ATP2B4, AZGP1, B4GALT1, BAK1, BCAS1, BCAT1, BCHE, BCKDHB, BEST2, BEST4, BGN, BMP2, BMP3, BMP5, BRINP3, BTNL3, BTNL8, C11orf86, C1orf115, C3orf18, C6, C7, CA1, CA11, CA12, CA2, CA4, CA7, CACNA1G, CACNG4, CACNG5, CALCR, CALCRL, CAMK1G, CAMK2A, CAMK2B, CAMKK1, CAPN6, CBLN4, CC2D2A, CCDC68, CCDC85A, CCL13, CCL14, CCL19, CCL23, CCL8, CCN5, CCNO, CD160, CD163L1, CD177, CD19, CD36, CD48, CD59, CD82, CD99, CDC25B, CDCA7, CDH10, CDH19, CDH3, CDHR5, CDIP1, CDKN2B, CDON, CEACAM1, CEACAM6, CEACAM7, CEL, CELSR3, CEMIP, CENPF, CEP55, CEP68, CES2, CES3, CFB, CFD, CFH, CFLAR, CGREF1, CHAT, CHFR, CHGA, CHGB, CHI3L1, CHP2, CHRDL1, CHRDL2, CHRNA3, CHST5, CITED2, CKAP2, CKB, CKMT2, CKS2, CLCA1, CLCA4, CLDN1, CLDN2, CLDN23, CLDN5, CLDN8, CLEC10A, CLEC3B, CLIC5, CLTCL1, CNGB1, CNN1, CNR1, CNTLN, CNTN1, CNTN3, COL10A1, COL11A1, COL12A1, COL16A1, COL19A1, COL1A1, COL1A2, COL4A1, COL9A2, COMP, COPZ2, COX10, CPM, CPNE8, CRMP1, CST1, CTHRC1, CTSG, CWH43, CXCL1, CXCL12, CXCL2, CXCL3, CXCL8, CYBRD1, CYP26B1, CYP46A1, CYTH3, DACH1, DAO, DCBLD2, DCLK1, DCN, DCX, DDX1, DDX11, DDX43, DEFA6, DELE1, DENND2A, DHRS11, DHRS9, DKK3, DLG3, DMRT3, DNAAF9, DNAH9, DNASE1L3, DPEP1, DPT, DUSP12, DUSP14, EBF4, ECT2, EDN1, EDN3, EFR3B, EGFL6, EHD3, ELMO2, ELN, EML1, ENC1, ENDOD1, ENTPD2, ENTPD5, ENTREP1, EPB41L3, EPDR1, EPHA3, EPHA6, EPHX4, EPN2, EPN3, EPYC, EREG, ERO1B, ESM1, ETV4, EVC, EXOSC7, EXTL3, EYA2, F13A1, FABP1, FABP2, FABP6, FAM107A, FAM120A, FAM135B, FAM151A, FAM168A, FAP, FBLN1, FCGBP, FCN1, FCRLA, FERMT2, FGF10, FGF4, FGFR2, FGFR3, FGL2, FHL1, FJX1, FKBP1A, FKBP4, FKBP7, FLT4, FMO3, FMO5, FOLH1, FOLR2, FOSL2, FOXC1, FOXJ2, FOXQ1, FRMPD1, FRY, FSCN1, FSTL3, FSTL4, FUCA1, FUCA2, FUZ, FXYD1, FYN, GAB2, GABRA1, GALC, GALNT6, GBA3, GCG, GCKR, GCNT2, GCNT3, GDF15, GDPD2, GDPD3, GDPD5, GFRA2, GLI2, GLP2R, GLRX2, GNAO1, GNB5, GNG4, GNG7, GPAT3, GPC1, GPM6B, GPR143, GPRC5A, GPSM2, GPT, GPX3, GREM2, GRM8, GRP, GSDMB, GSN, GSTO2, GTF2IRD1, GTF3A, GUCA1A, GUCA2A, GUCA2B, GUCY1B1, GZMB, H6PD, HBB, HDAC7, HDAC9, HEBP2, HECW1, HEPACAM2, HGF, HHLA2, HIGD1A, HILPDA, HMGCS2, HOMER3, HOXB8, HOXC8, HOXD1, HPGD, HRCT1, HSD11B2, HSD17B2, HSD17B6, HSD3B2, HSPB6, HSPH1, HTR4, IARS2, IBSP, IDI1, IDS, IFITM1, IFITM2, IGF1, IGLL1, IGSF9B, IL17RB, IL1R2, IL20RA, IL4R, IL6R, IMPG2, INHBA, INPP4A, INPP5A, INSL5, INSRR, IP6K2, IRAG1, IRAG2, ITGA2, ITGA8, ITGB5, ITLN1, ITM2A, ITM2C, JAG2, JCHAIN, KAT2B, KCNAB2, KCNG1, KCNH2, KCNK2, KCNMA1, KCNQ2, KIAA1549, KIF20A, KIF26A, KIF3C, KLB, KLF4, KLHL13, KLK10, KLK6, KLRB1, KRT17, KRT20, KRT23, KRT24, KRT6B, KRT80, LAMA1, LAMC2, LAMC3, LARS2, LCN2, LDHD, LETMD1, LGALS2, LGALS4, LGR5, LIFR, LILRB5, LIMCH1, LIMS2, LLGL2, LMCD1, LMO3, LPAR1, LRP8, LRRC19, LRRN2, LTBP1, LYPD8, LYVE1, LZTS1, MAL, MALL, MAMDC2, MAOA, MAOB, MAP2, MAP3K20, MAP4K4, MAPK9, MAPKAPK5, MARCO, MATK, MCAM, MCCC1, MDH1, MECOM, MEF2C, MELK, MEOX1, MEP1A, MET, METTL24, METTL2A, MFAP4, MFAP5, MGST2, MID2, MLXIPL, MMP1, MMP11, MMP2, MMP28, MMP3, MMP7, MMRN1, MOCOS, MOK, MOV10L1, MOXD1, MPC1, MPO, MPP4, MPPED2, MRC2, MS4A12, MSANTD3, MSMO1, MSX1, MT1F, MT1G, MT1H, MT1M, MT1X, MT2A, MTA3, MTHFD1L, MTIF2, MUC2, MUC4, MUSK, MYBPC2, MYC, MYH11, MYLK, MYO16, MYOM1, MYOT, MZB1, NAAA, NAALAD2, NAALADL1, NAP1L2, NAT2, NAV3, NDST1, NDUFS1, NEBL, NEXMIF, NFE2L1, NFE2L3, NGFR, NID2, NKAIN1, NKD1, NKD2, NOA1, NOP16, NOS1, NOS2, NOTCH3, NOX4, NPFFR2, NPY, NR3C1, NR3C2, NR5A2, NRIP2, NRXN3, NSF, NSFL1C, NSUN2, NTN1, NTN4, NUAK1, NXPE4, OGN, OPN3, OSBPL6, OSBPL7, OTC, OTOP2, P2RY1, P2RY14, P4HA2, PACSIN3, PADI2, PAK3, PANX2, PAPSS2, PARM1, PAX6, PCDHB4, PCDHGA2, PCK1, PCOLCE2, PDCD2, PDCD4, PDE6A, PDE9A, PDK4, PDZD4, PEBP1, PER3, PFN2, PGM5, PGR, PHACTR3, PHF21B, PHF7, PHLDA1, PHLDB1, PHLPP2, PIGV, PKIB, PLAAT2, PLAC8, PLAC9, PLCE1, PLCL2, PLEKHO1, PLEKHS1, PLOD1, PLP1, PLPP1, PMEPA1, POLR1H, POU2AF1, PPARGC1A, PPBP, PPEF1, PPM1H, PPP1R12B, PPP1R3F, PRDM6, PREX2, PRKACB, PRKCB, PRKCZ, PRPH, PSAT1, PSD, PTGDR, PTGDR2, PTGER3, PTPRH, PTPRN, PTPRU, PUS7, PXMP2, PYGM, PYY, RAD52, RAI14, RAPGEF3, RARB, RASGRF1, RBMS2, RCAN2, RDH5, RECQL, REEP1, REG1A, REG1B, REG3A, REM1, RERGL, RETSAT, RHOBTB1, RHOBTB2, RIMBP2, RIPOR1, RIPOR3, RNASET2, RNF152, RNF183, RNF43, ROS1, RPH3A, RPS6KA2, RRAGD, RUNDC3B, RUNX1T1, S100A11, S100P, SAA1, SAMD4A, SCARA5, SCD, SCGB2A1, SCGN, SCIN, SCN4A, SCN7A, SCN9A, SCNN1B, SCT, SDCBP2, SDHA, SDK2, SECTM1, SELE, SELENBP1, SELENOP, SEMA3A, SEMA3G, SEMA6A, SEMA6D, SERPINB1, SERPINB5, SERPINH1, SERTAD4, SETBP1, SEZ6, SFRP1, SFRP4, SGK1, SI, SIM2, SLC11A1, SLC12A1, SLC12A2, SLC16A9, SLC17A4, SLC17A8, SLC1A3, SLC22A16, SLC22A3, SLC22A5, SLC25A34, SLC26A2, SLC26A3, SLC28A2, SLC2A3, SLC30A10, SLC4A4, SLC51B, SLC6A15, SLC6A16, SLC6A6, SLC7A14, SLC7A5, SLC9A9, SLCO4A1, SMARCD3, SMG6, SMPDL3A, SNAI2, SNAP91, SNCAIP, SNCB, SNTB1, SNX29, SOAT1, SORD, SOX4, SOX8, SOX9, SPEG, SPIB, SPINK2, SPINK5, SPON1, SPP1, SPTB, SQLE, SRI, SRPX, SRPX2, SS18L2, SSH1, SST, ST3GAL1, ST3GAL6, ST6GALNAC1, STAG3, STC2, STMN2, STMN4, STON1-GTF2A1L, STRADB, STYK1, SULF1, SULT1A2, SULT2B1, SYN1, TAC1, TACR2, TACSTD2, TBC1D1, TBC1D22B, TBXA2R, TCF21, TCN1, TEAD2, TEAD4, TENT5C, TESC, TEX11, TFAP2C, TFB1M, TFPI, TGFBI, TGFBR3, TGM2, THBS2, THOC3, TIE1, TIMCC, TIMP2, TMCC3, TMEM100, TMEM132A, TMEM171, TMEM37, TMEM38A, TMEM97, TMIGD1, TMPRSS11E, TMPRSS3, TMT1A, TNC, TNFRSF12A, TNFRSF17, TNS1, TNS4, TNXB, TOMM34, TOP2A, TP53INP2, TPSAB1, TPX2, TRAF3IP2, TRAM2, TRIB3, TRIM29, TRIP13, TRMT11, TRO, TRPM3, TRPM5, TRPM6, TSPAN1, TSPAN7, TSPAN9, TTC19, TTC22, TTC38, TTC39A, TTLL6, TUBAL3, TUBB3, TUBE1, TUBG2, TULP3, UBD, UBE2C, UGDH, UGP2, UGT1A8, UGT2A3, UGT2B17, ULK2, UTP18, VASH1, VCAN, VIP, VMP1, VSIG2, VSNL1, WDR47, WNT16, WSCD1, WSCD2, WWC3, XK, YBX2, ZDHHC6, ZFAT, ZG16, ZNF200, ZNF207, ZNF264, ZNF532, ZNF671, ZNF76, ZZEF1

Column: 12885_2022_9931_MOESM2_ESM.xlsx-Supplementary_Table_S2-Unnamed_7
Caption: I (1180 DEGs), stage II (746 DEGs), stage III (897 DEGs), and stage IV (5**2**)  Additional file 2
Genes (524): ABCA8, ABCB11, ABCC2, ABCG2, ABHD3, ACACB, ACADS, ACAP1, ACER3, ADAM28, ADAMDEC1, ADH1B, ADH1C, ADRB1, AFP, AGK, AHCYL2, AHRR, AKAP19, AKR1B10, ALDH18A1, ALOX5, AMPD1, ANK1, ANKRD44, ANO2, ANPEP, ANXA9, AOC1, APPL2, AQP6, AQP8, ARG2, ARHGAP15, ARHGAP44, ARHGEF5, ARL14, ASAP3, ASB4, ASCL2, ASPA, ASPM, ASTE1, ATP11A, ATP1A2, ATP2A3, ATP2C2, AZGP1, BARX2, BCAS1, BEST2, BEST4, BIRC3, BMAL2, BMP2, BMP3, BMP5, BRINP3, BTK, BTNL3, C1orf115, CA1, CA12, CA2, CA4, CA7, CACNG3, CADPS2, CASP10, CASP7, CASR, CASS4, CBX7, CCDC68, CCDC69, CCL23, CD177, CD22, CD36, CD4, CD44, CD5L, CD6, CD79B, CD84, CDH1, CDH17, CDH3, CDHR2, CDHR5, CDKN2B, CEACAM1, CEACAM21, CEACAM7, CELSR3, CEMIP, CES2, CES3, CFAP61, CFD, CGREF1, CHGA, CHI3L1, CHI3L2, CHP2, CHRDL1, CLCA1, CLCA4, CLDN1, CLDN18, CLDN8, CLEC2D, CLEC3B, CLIC5, CLMN, COL11A1, COL23A1, CP, CPM, CPS1, CSNK2A2, CST1, CST7, CTNNA1, CTNS, CTTNBP2, CUL1, CWH43, CX3CL1, CXCL1, CXCL12, CXCL2, CXCL3, CXCL8, CYLD, CYP2W1, DAO, DAPP1, DBNDD1, DENND2A, DES, DGAT2, DGKA, DHRS11, DHRS9, DLX3, DNASE1L3, DNMT3B, DPEP1, DPM1, DPT, DVL2, EDN3, EIF2AK1, ENDOD1, ENTPD5, EPB41L1, EPB41L3, EPHX2, ERBB3, EREG, ESM1, ETFDH, ETHE1, ETV4, ETV7, F11, F7, FABP1, FABP2, FABP6, FAM107A, FAM107B, FAM184B, FAS, FCGBP, FECH, FGFR2, FGL2, FMO1, FMO5, FOXP3, FOXQ1, FUCA1, FXYD1, FYB1, GBA3, GCG, GCNT3, GDF15, GDPD2, GDPD5, GGCT, GHR, GIPR, GLTP, GNA11, GNAS, GPR137B, GPT, GRAMD1B, GREM2, GRM8, GSN, GTF2IRD1, GUCA2A, GUCA2B, GYG2, HAL, HERPUD1, HFE, HHATL, HHLA2, HIGD1A, HMGCS2, HPGD, HSD11B2, HSD17B2, ICAM3, IFI35, IGF1, IGF2BP2, IGLL1, IL12RB2, IL1R2, IL6R, INHBA, INSL5, IPCEF1, ITGA2B, ITGAE, ITGAL, ITIH1, ITIH4, ITLN1, ITM2A, ITM2C, IYD, JADE1, JADE2, JCHAIN, KCNMA1, KCNN2, KCNQ1, KIAA0513, KLF4, KLF6, KLF9, KLK10, KRT20, KRT23, KRT80, LAMA3, LAMP3, LAT2, LCP2, LGALS2, LGALS4, LGR5, LIG3, LMAN1, LNX1, LPAR1, LRP8, LRRC19, LRRC23, LRRN2, LSG1, LTF, LTK, LXN, LYVE1, M6PR, MALL, MAOA, MCF2L2, MCUB, MCUR1, MEF2C, MEP1A, MFAP4, MKNK1, MLXIPL, MME, MMP1, MMP25, MMP3, MMP7, MMRN1, MS4A12, MSH4, MSX2, MT1E, MT1F, MT1G, MT1H, MT1M, MT1X, MT3, MTM1, MTMR11, MUC2, MXD1, MYC, MYH11, MYH7B, MYOT, NAAA, NAP1L2, NCK2, NEBL, NEDD4L, NEK2, NFE2L3, NFKB2, NGEF, NME1-NME2, NMU, NOP58, NOX1, NPY1R, NR1H4, NR3C2, NR5A2, NTRK2, NXPE4, OGN, OSBPL1A, OVGP1, P2RY10, P2RY14, PADI2, PAG1, PAPSS2, PARP12, PCK1, PDE6A, PDE9A, PDK4, PGCKA1, PID1, PIGR, PIK3C3, PITX2, PKIB, PLAC8, PLCE1, PLCL2, PLEKHB1, PLEKHG6, PLP1, PLPP1, POLR3E, POU2AF1, PPARGC1A, PPM1H, PPP2R5B, PRDM1, PRKACB, PRKAR2B, PRKCB, PRKCH, PRKCQ, PRR7, PRSS21, PRSS8, PSAT1, PTGDR, PTGS2, PTN, PTPN3, PTPRC, PTPRH, PUM3, PUS7, PVR, PYY, RAB27A, RAB27B, RAB7A, RASGRP2, RDH8, REG1A, REG1B, REG3A, RELT, RERGL, RETREG1, RNF152, RNF43, RPL31, RPS20, RPS6KA6, RRP12, RRP15, RTF2, RUNDC3B, RUNX3, S100A2, SAA1, SCARA5, SCARF1, SCD, SCGB2A1, SCGN, SCN9A, SCNN1B, SCUBE2, SECTM1, SELENBP1, SEMA6A, SERPINB3, SESN1, SFRP1, SGK1, SH3YL1, SI, SIRPG, SLAMF7, SLC12A3, SLC13A2, SLC17A4, SLC1A1, SLC22A3, SLC25A13, SLC26A2, SLC26A3, SLC30A10, SLC35H1, SLC44A4, SLC4A1, SLC4A4, SLC6A6, SLC7A11, SLC7A5, SLC9A2, SLCO1B3, SLCO4A1, SMAP2, SMPD3, SMPDL3A, SNX10, SNX24, SP100, SP140, SPAG6, SPI1, SPIB, SPINK5, SPON1, SPP1, SRI, SRPX, SST, ST6GALNAC2, STAP1, STC2, STK10, STK17B, STMN2, SULT1A2, TACSTD2, TARBP1, TCF21, TCF7, TDP2, TEAD4, TESC, TESK2, TEX11, TG, TGFBI, TLR3, TMCC3, TMEM100, TMEM132A, TMIGD1, TMPRSS2, TMT1A, TNFRSF17, TNFRSF1B, TNFRSF9, TNIP3, TNPO3, TNXB, TOMM34, TP63, TP73, TPH1, TPX2, TRAF1, TRAF5, TRAPPC6A, TRIB2, TRIB3, TRPM6, TSPAN1, TSPAN32, TSPAN7, TTC27, TTC7A, TUBAL3, TYMP, UBE2D4, UBE2S, UGDH, UGP2, UGT2A3, UGT2B17, USH1C, USP2, USP40, VIP, VSIG2, VSNL1, WAS, ZBTB32, ZFP64, ZG16, ZIC2, ZNF195, ZNF263, ZXDC, ZZEF1
